Source: Rummagene, which extracts columns of genes from supplementary tables. Genes are given as human symbols even where the study used another organism, and not in the table's order.

Genes (319): RBMX COPS4 PSMC1 S100A11 PABPN1 SRRM2 MYH13 SMARCC1 LCP1 BRD4 PHF6 HSPE1 UBE2M TMSB4X RPS27A BZW2 H1-2 PFKM CALD1 CBX5 RPL13 DHRS7 RFC4 EDF1 TOP2B CHD4 BOLA2 RBM10 ZNF280C DDX46 NOP2 YLPM1 LGALS1 S100A6 HNRNPK G6PD IFI16 NUCKS1 ALYREF GAPDH HNRNPC HNRNPM PTMA MDC1 H2AX NONO ILF3 TCOF1 MBP RPL5 DDX39A TSSC4 TMA7 U2AF2 CSRP1 ENO1 PCNP H2BC3 DDX17 LAP3 CD2BP2 TERF2 MTA2 GATAD2A HNRNPA1 U2SURP CACYBP TPM4 SIRT3 SMARCC2 NHLRC2 JPT1 PRKDC PPIL4 ADNP ACIN1 RPL24 CALM1 ZNFX1 RRP1B NUP50 MNDA PCMT1 EEF1G RCC2 PPP1CC CDYL SUB1 PKM ARPP19 EHMT2 HNRNPF NUCLEOLIN WAS H4C1 RPL14 WDR33 H2BC14 HNRNPH1 LSP1 EMG1 ARID1A NSUN2 PPP1CB H2BC18 PRDX1 MPHOSPH6 FABP5 SIRT1 KRT1 PCBP2 SPR VARS1 ADAR H2AZ1 SF3B1 NUDT5 SUMO2 H2BC15 SNRPA1 MAP2K4 RPA1 EIF4H HMGN3 EEF1A1 H2BC12 PPM1G PGK1 HMGN2 RBM39 HDGF LDHB IARS2 DECR1 NUDT21 H3C15 STMN1 CNN2 RPL22 PPP1R2B HNRNPD HMGA1 GTF2F1 GTF2I RPL29 PRPF6 BCLAF1 RACGAP1 DHX9 HNRNPL XRCC4 HDAC2 FUBP1 PAK2 H2BC26 THOC2 RPS23 EAF1 FLYWCH2 H3-3A CSRP2 H1-5 PHC3 EP300 SARNP NUP133 GFAP HDGFL2 SATB1 WIZ RFC1 KRT10 MAPRE1 RALYL KHSRP DFFA H3C1 RBM14 IKZF1 PRAM1 KHDRBS1 ENSA ZNF207 ARID3B SMARCA5 BTF3 CDV3 S100A4 HCFC1 HEXIM1 CRABP2 PSMA7 NOC3L KIF2C ZC3H18 EIF3J H2AZ2 MSN SFPQ TPR IRF2BP2 PSME3IP1 ZMYM3 FKBP3 HMGN4 JPT2 GATAD2B HMGN1 WBP11 EEF2 CCT5 TKT DDX18 MAGOH CHERP ALB H2AJ GIGYF2 NOLC1 CBR1 PPIA RAN SIRT2 PES1 RECQL MAGOHB DDX21 MBD2 SET CBX3 H2BC17 NCDN RSL1D1 H2BC13 CNN3 RB1 SRP14 XPO5 RIMS1 RPS11 MKI67 PDAP1 SMC3 H1-3 DHX16 DDX41 RBM25 PABPC1 ALDH1A1 VIM LRPPRC HDAC1 SF3A1 PFKP THRAP3 CFDP1 IK SOD1 EIF4G2 PRCC ACAT2 FAM50A ARID3A PTBP1 ALDOA POLDIP3 ALDOB PDLIM1 ILF2 MTA1 CDC5L EIF4G1 DDX39B HDAC3 HNRNPU ECHDC1 NEFL DDX3X SRRM1 CALR H2BC21 DDX42 THUMPD1 SH3GL1 AHNAK PFN1 TRIM28 EIF3D LEMD3 SAFB CALML5 ARGLU1 HLTF DDX5 TP53 CCNA2 ZRANB2 JMJD1C H2BC9 ZNF706 CEBPZ RBM17 BZW1 H2BC5 HMGB1 PARP1 PCBP1 NPM1 UBE2E1 TMPO ZYX CWC15 UPF1 HSDL2 TRIR C19orf53 RANBP2 ZC3H4 SSB
Column: 12920_2025_2244_MOESM2_ESM.xlsx-334_Lactylation-related_genes-Gene

Paper: PMC12522653
